Paper: PMC12067906
Source: Rummagene, which extracts columns of genes from supplementary tables. Genes are given as human symbols even where the study used another organism, and not in the table's order.

Column: BNEO_NEO-2024-000351-mmc2.pdf-2-Gene_Name
Genes (7): ITGAM, HSF4, PALLD, GAPDH, GADD45B, SGK1, GDF15
